Source: Rummagene, which extracts columns of genes from supplementary tables. Genes are given as human symbols even where the study used another organism, and not in the table's order.

Genes (23): ABCB11, ACSL4, ACTA2, CAT, CCL2, COL1A1, CXCL2, CYBB, CYP27A1, CYP7A1, CYP7B1, CYP8B1, GAPDH, GPX4, GSTM1, IL18, IL6, MPO, MT-CO1, MT-CO2, NR0B2, NR1H4, SLC7A11
Column: mmc2.docx-0-Gene
Caption: Multimedia component 2

Paper: PMC9830314
